Paper: PMC4231542
Gene lists read by software from the paper's tables and supplementary files (Rummagene). Names were converted to human gene symbols, whatever the organism studied; row order is not kept.

Column: v1.xml-Table_4-Gene
Genes (18): CLTCL1, COL9A3, ELMO1, GNG2, IPCEF1, KIF24, ME1, OPA1, PASD1, PDE1C, RB1CC1, RNF2, ROS1, SPTY2D1, SULT6B1, TRMT1L, UBASH3A, ZFAT

Column: v1.xml-Table_5-Gene
Genes (13): ADAMTSL1, AMD1, CACNA2D1, DHX37, DPP10, EPHB1, FPR3, HAPLN3, HS6ST3, PARP14, SLC4A4, SNTG2, TNR

Column: v1.xml-Table_6-Gene
Genes (18): BIN1, BTBD3, CACNA1C, CDH13, CLNK, CNTNAP2, EFNA5, FBXO8, HECW1, LSAMP, NAV2, OSTN, PRKN, PTPRD, RAD51B, RBFOX1, RBMS3, TMEM132D
